Source: Rummagene, which extracts columns of genes from supplementary tables. Genes are given as human symbols even where the study used another organism, and not in the table's order.

Genes (16): GLIS3 SPNS3 PBK ETNK1 RGS9 CNTN5 CCDC25 PHF21B DCP1A IRX1 MYPN LMO3 NRXN1 PAX7 FZD8 SHROOM3
Column: v1.xml-Table_3-Gene

Genes (13): NOL10 RNASET2 KCNH7 TMEM229A SMAD9 RREB1 RSPO2 SPOCK3 ADGRL2 SORL1 MAN1A1 INPP1 L3MBTL3
Column: v1.xml-Table_4-Gene

Paper: PMC4366311
